Paper: PMC3485558 (part 2 of 3)
Source: Rummagene, which extracts columns of genes from supplementary tables. Genes are given as human symbols even where the study used another organism, and not in the table's order.

Column: mmc2.xlsx-FINAL_data-Gene_Names
Caption: both with and without rapamycin, and the relative abundance of each protein was quantified (**Table S1**)  Document S2. Table S1
Genes (1613): EPHB4, EIF4A1, ABL2, RPS19, SNX5, FBXO2, PSMB3, TECPR1, PRKAR1A, NUMB, EIF4G2, RPS25, SLC44A2, EXOC7, PIK3C3, BORCS5, CC2D1A, WDR44, MARCKSL1, LEPROTL1, YWHAQ, ABCE1, RAB5B, REPS1, TVP23B, EIF1AX, PRDX6, YIPF2, DCAF7, EEF1B2, PUM1, KEAP1, LRATD2, SORT1, RAB4A, LGALS1, IRS2, TFRC, HEXB, HGS, GNPDA1, LSR, NF1, SH3GLB1, DNAJA1, TRIM25, TM4SF1, YWHAE, USP24, CCNB1, PHLDA3, PPP2CA, VAMP7, ROCK1, SNX3, ANXA5, SNX30, CTSD, GLB1, HOMER3, CHMP5, ACTN4, SUB1, CCT3, ARHGEF1, TRAPPC13, VAMP4, INF2, UBL4A, DCTN2, KCMF1, AIMP1, LARP7, PPFIBP1, VCPIP1, TNFAIP8, TSPAN13, ARPC1B, ATP13A3, PEBP1, PIKFYVE, SDC4, UBA1, SLC7A5, BAG5, DSTN, SERPINB1, C2CD5, DDX3X, RUVBL2, VAMP8, GFPT2, DGKA, PRKCD, RPL17, GNL1, VCL, PHKA2, SNRPD2, LRRC8D, AFTPH, RAB1B, PHKA1, ST13, RANBP9, BMP2K, EXOC1, CDC23, ARF4, ARL8B, UNC45A, PSME4, PPP1CA, TAOK1, DOCK7, SDC1, OCRL, EIF2S1, RAB5C, ANXA4, LGMN, LMBRD1, GNB4, VDAC1, C5orf15, RPL3, PTGES3, ADAM15, MON2, ATL2, ENO1, DPYSL2, SLC38A1, SPART, EIF1AY, IPO9, EIF2B5, STX3, ETF1, YWHAH, ATP6V1C1, TOLLIP, TMEM237, RPL35A, CSNK2A2, STON2, UBE2NL, ST3GAL4, RPS4X, PSME2, ARFGEF2, PRMT1, TXNL1, NAA25, ARPC5L, ANAPC1, NCS1, STOM, RPS17, RUSC1, EIF3G, PSMD8, RTRAF, VIPAS39, PHACTR4, STXBP2, MAP3K21, MPP1, FSCN1, DDX20, PIP4K2B, ECE1, AP1S2, STK38, PSMD14, STX6, TRAPPC1, TMEM230, EHD2, TSG101, NAA15, RABGEF1, FMNL2, FERMT2, EPRS1, ACAP2, NEDD4, CANX, CAV2, RRM1, HEATR3, LEPROT, TYMS, SBDS, EPS15L1, DYNC1I2, SNF8, AIFM2, CTSC, ERBIN, PPP2CB, RAB11FIP5, FMNL1, ALDOA, GNAI2, NCKAP1, NF2, DLG5, MCTS1, RAPH1, GIPC1, PDIA6, VCP, EIF4B, BACE2, PARVA, GAK, RHOC, AARS1, PSMD1, AIDA, FER, EXOC2, NUMBL, KRAS, BORCS6, MYH9, C8orf33, NECTIN2, LAMP2, M6PR, NPC1, SLC1A4, CORO1C, COPA, TFCP2, TMEM165, TPBG, PRPS1, PLXNA1, RPS10, ATP7A, TTI2, PSMA6, EPB41L2, GLRX3, COPS3, YWHAB, COPZ1, CHMP6, LAMTOR1, CAPZB, AHCY, STUB1, CLTA, TUBB4B, QSOX2, SEC16A, ATP2C1, ACTG1, PSEN1, BPNT2, NPC2, VARS1, ARFRP1, DYNLL1, CDC42BPA, POLR1C, PTPN23, TRIP6, NCAPG, DENR, LRRC47, RECK, CDC42BPB, RPL30, GRTP1, OTUD6B, PI4KA, DNAJC9, ABI2, CARMIL1, PCDH17, HPD, SNAP23, PRPF8, PTGFRN, EIF2A, OLA1, PYGB, USP43, SRGAP2, MMS19, FIBP, JAK1, RPS3, PRPSAP1, ABCF2, PRMT5, ARCN1, GLG1, SPTAN1, MOV10, NOSIP, PHKG2, ATP6V0A1, MAT2A, SMN1, RP2, CD109, WDR1, DOCK5, RPL37A, STAMBPL1, TBC1D23, TPI1, NOB1, IFITM3, ARHGEF2, KIF5B, RPL27A, B2M, ECPAS, GOT1, PRKAG1, PPP1R37, CNPY2, EPN1, RIOK1, MAP2K2, MCM5, AXL, ABI1, DENND4A, CD44, RAB43, KLC1, SPECC1, ARRB2, HSP90B1, CELSR2, GID8, NSF, ITGAV, RPS9, XRCC5, SNAPIN, RANBP10, STXBP1, ABCF1, ADSL, TCEA1, RABAC1, SLC39A1, CTDSP1, PPP1R13L, PIK3C2A, CAPZA2, RICTOR, RAP1B, RAB32, TXNRD1, TBC1D4, BTF3, RPLP2, TSLIG3B, PSME1, CD59, ITFG1, PRNP, ITGB5, ADCY9, EXOC4, DNAJB14, RHOG, PSMD13, WASHC5, RASA3, STX11, MID1, RTN4RL2, CTSZ, PKN2, IGF2BP3, DCBLD2, NME1, COPG1, FLYWCH2, RPL6, PSMC1, SDCBP, EPB41L1, RAB8A, STK10, LMAN1, PSMD7, ARPC3, EIF3B, PRPSAP2, OSBP, CAND1, BLOC1S5, PLCL2, MRC2, EEF2, CSNK1G3, BLOC1S4, RAB7A, DMXL1, IPO5, TRIM28, GNG5, UBXN6, DNAJA2, EIF3E, PFN1, CCT6A, TUBG1, RHEB, PIK3C2B, GMPS, RAB31, ABHD17B, RPA1, VASP, DNM1L, ICAM1, H2AX, PRKAB2, LAMP1, EIF2S2, PPP2R1A, ESYT1, HEATR5B, VTI1A, PPA1, YIPF6, PPP1R3C, OSBPL11, LDLRAP1, PON2, ALDH16A1, ATG9A, USP7, YWHAZ, LRRC1, SYNGR3, EIF3A, ITCH, GNAQ, DNASE2, SLC29A2, HMGB1, ARHGEF10, GGA2, SLC3A2, RHOA, NQO1, PLBD2, RPLP1, PLP2, ROR1, ARF1, KPNA1, RPS27A, IPO8, SLCO4A1, GYS1, INSR, TMEM192, G6PD, FIG4, TPM3, LTV1, PHGDH, LASP1, ARHGAP17, TBC1D10B, TMEM63B, RBBP7, SFT2D3, RAB29, FAU, ACACA, MAN2A1, SLC31A1, ABCC2, SLC44A1, CCT2, PPP3CA, PTPN11, TMEM9B, SNRPD3, PPP6R1, ANXA7, PTPN9, STX10, HMGB2, PSMC4, VAV2, KPNA6, PSMB4, METTL13, LRRC40, LYPLA1, FAM120A, PLPP2, PLXNB1, PSMD4, VPS26B, RPS8, HSPD1, STK24, COPS6, IMPDH2, SCARB2, MCM3, PIK3R4, TRAPPC9, SNX17, HPCAL1, SYNCRIP, CNOT12, AP1G1, CNNM3, TTYH3, RPS12, WASF2, SPAG9, SH3GLB2, METAP1, CLTB, ZDHHC5, DAB2, ANXA1, MLST8, LIN7C, TPD52L1, C17orf75, SRP14, COPS5, BASP1, GPI, PHKB, NAPA, STX16, GDI2, RBX1, COPS7A, CD70, NAA50, SPNS1, UBE2M, DBN1, CPNE1, PPP1CC, ACTB, NRAS, ATL3, BYSL, PA2G4, NACA, CIAO1, DNAJC6, ROBO1, CEMIP2, ZYX, BAIAP2, DIP2B, ATP6V0A2, GTSE1, UBQLN1, MVB12A, SF3B3, ITGA5, STAMBP, AAAS, HMGB3, PRKAA1, TMEM50A, CTPS1, PSMD6, PSMD12, RPL36A, RCN1, GPRIN1, RTCB, USP15, SDC2, VPS45, IFRD2, PSMA1, CD276, PLIN3, MATR3, C10orf88, EZR, HEXA, DMD, EXOC8, CTNND1, RPS15, PRDX1, DENND4C, SNRNP200, GEMIN4, FAM3C, SCAMP4, PNO1, FH, HSP90AA1, MFSD1, PPP1CB, SFN, RPS20, COPG2, SEC23A, USP9X, RRM2, MBLAC2, EDIL3, VAMP2, RAB2B, NAPG, CLCN3, CD55, BAIAP2L1, CCDC124, SLC38A2, PCDH7, PI4K2B, TRIM47, ACSL3, RPS2, DERA, ARL8A, H2BC15, SRGAP1, PDE3A, RAB5A, SEPTIN7, SLC7A1, ANKRD27, ABRAXAS2, PPFIA1, NARS1, USP16, EFTUD2, GNB1, SCAMP3, SMC4, NHS, HSPB1, MC1R, ILK, PODXL, RAP2B, AP1S3, CTSA, CD99, RAB30, YIF1B, AP2S1, SLC26A2, RAC1, NME1-NME2, SNX2, ATP2B1, RAB14, BTN3A2, ATP6V1G1, AIMP2, ABCC5, ARF6, TRMT1L, BZW1, WWP2, PPP2R1B, CAV1, LOC102724197, ULBP2, ITGB1, COPB2, RAB9A, TMEM33, ARMC8, AP4E1, EXOSC1, CTF1, KIRREL1, VAC14, MTOR, RAB12, SHOC2, CD151, RTN3, GRB2, ERBB2, TMEM106B, RPS14, RIOK2, VASN, SMC2, HTATIP2, LTN1, DOCK9, DHX9, MSN, LARP1, TPP2, STX12, ERP29, CNP, SHMT1, TRAPPC3, TLN1, GNB2, RNH1, CXADR, RPL12, IL6ST, TPD52, PGAM1, FKBP4, DSC2, ATP1A1, TUBA4A, SLC12A6, PSMG1, DIAPH1, FNBP1, EFNB1, NSUN2, MTSS2, PRKCI, AP3D1, SNAP29, DRG1, HSPA1A, VPS26A, PHETA2, IGF1R, GPR107, CAPZA1, TPP1, COPE, SLC35B2, DLG1, DPCD, PLS3, TNFAIP2, CSNK1A1, RPL13A, WNK1, AIP, SRP9, ATP6V1A, SNTB2, VPS29, LDHA, METAP2, RAB3GAP2, FRYL, ALDOC, RALY, PIP4P1, NCSTN, VLDLR, PLSCR1, RPL34, SEC24C, IDH1, PPP2R2A, SMAD2, CUL4A, RPS6, DNASE1L1, PDCD6IP, AGTRAP, BSG, NEDD4L, SOWAHC, CKAP5, RAB3GAP1, KPNA2, PVR, PICALM, PSMC5, INPP5A, B4GALT1, REEP6, CHLSN, ITGA6, MAP7, PSMD5, LLGL1, GBF1, SLC35A2, GOSR1, EPHA2, FKBP1A, SRPK1, EIF2B1, EGFR, RALB, TXNIP, FLNB, CCT5, SNX4, STMN1, PTP4A1, LDLR, PCYT1A, RPL11, HNRNPM, AP2A2, PPAT, MYOF, EXOC5, EFR3A, SLC35F2, AFG2B, XRCC6, SNAP25, ELP1, SLK, AFG2A, YBX1, TBC1D2, GCN1, DSP, ARPC5, RAB1A, HSPA14, MEAK7, VPS33B, TNPO3, TAOK3, ARFIP2, ARF5, PI4K2A, GLT8D1, TRIP13, IFNGR1, CTNNA1, GRK5, PACSIN2, EIF3L, WDR26, RANBP1, DOCK10, DNAJC21, EIF2B2, FEN1, AP1B1, CADM1, EIF3I, CCT8, EHD1, PGM1, KIAA0319L, ATP6V0D1, NPTN, TUBA1C, RDX, PROCR, GSK3B, BAG3, NANS, SH3BP4, PLOD2, DSG2, STX8, PSMD11, NEMF, MYL6, UPF1, ABCC4, LRRC8A, MTMR9, RPS21, CDC42, PGRMC2, NIBAN1, GDAP2, PITHD1, SNX9, ATP6V1B2, GPC1, GTPBP1, PCBP1, RPS18, CLDND1, IGF2R, GPRC5A, ANAPC7, DAG1, BCAM, SH3GL1, DTNBP1, LGALS3, SLC2A1, EEF1D, RPL7, PPP1R3D, PDIA3, CAD, CRIP2, RAB11B, PLXND1, CDC50A, SERPINH1, RPL13, TLN2, HS2ST1, PSMD2, SLC16A3, NECAP2, ALPL, FASN, MAPRE1, EPN2, COPS4, TSR1, NMD3, SCAMP1, TRAPPC4, PSME3, UGP2, TNK2, RAP1A, ALPI, BUB3, RPL5, OASL, NAA30, MTMR6, BLTP3A, BROX, PABPC4, MAPK1, VPS28, PAAF1, EVA1B, ACTR2, XPO1, LAMTOR4, TRIP10, LIMS1, MAEA, IPO7, MARK3, IVNS1ABP, PSAP, SYNJ1, ABCB1, KIF13B, MIF, EIF6, PDCD6, GNAO1, SCFD1, OSBPL8, APP, SYPL1, VDAC2, RAB4B, PTP4A2, RSU1, GNA11, ESYT2, ANXA11, VAPB, ATP6V1E1, TMEM109, RFC3, PSMD3, PSMA5, CDC37, NUDT5, TNRC6A, HNRNPR, IL1RAP, POLE3, BLOC1S3, CD81, PFKL, SNAP47, PDAP1, PLCD3, AP1S1, SQSTM1, PLSCR3, BTN2A1, TAGLN2, DNAAF5, ATP7B, ABCG2, GOLM1, TM9SF2, EWSR1, CPNE3, PCNA, TSPAN14, TNS3, NTPCR, SLC43A3, CSRP1, HSPA8, SWAP70, TRIM27, ANO6, UCHL5, CDC42EP4, VPS35, HSPA2, SH3GL2, RPS15A, DNAJC2, TRAPPC10, STIP1, PLLP, EEF1A1, PLD1, ELMO2, RAB2A, CALR, SYNGR2, FYN, PIH1D1, IMPDH1, CIB1, PIEZO1, MYO1B, HLA-B, TARS1, CAVIN1, STBD1, RAB10, NAA10, KPNB1, L1CAM, EEF1G, ERGIC1, SERINC3, RPL23, RPAP3, P4HB, SMAD1, CSPG4, TPD52L2, SHC1, NECAP1, STX7, CD99L2, ARFGEF1, PSMB6, VAMP3, BTF3L4, RUSC2, CPNE2, PDHB, MYL12B, FNBP1L, AP3B1, CLINT1, EIF4A3, CYFIP1, CLIC4, EIF3M, DDX1, PIP5K1A, TEPSIN, CD320, RTCA, CDC42EP1, PTBP1, TOM1L2, GNAI1, ADAM10, COPB1, RAB34, RAB27B, IARS1, ATP6V1H, ENG, ARFGAP1, FHL2, RPS16, POLR2B, UBE2D3, EML4, NT5E, RUFY1, REEP5, FRMD8, PKP3, PRDX2, EPDR1, GFPT1, CAPG, GBA1, MPZL1, MSLN, GAPVD1, ARRDC1, LYN, ITGA3, ANAPC2, PACC1, PTPRF, ADGRG2, ROR2, ACTN1, SEC31A, RFC2, HLA-A, RPL36, PSMB7, TBC1D5, COPS8, DNAJC13, SURF4, PLXNA2, ITSN1, PRRC1, FAS, SCARB1, BLOC1S1, KLC2, UGDH, PYGL, TSNAX, PALM, ZZEF1, ACTA1, STAM, RPS24, MCAM, DAGLB, FARSB, RPLP0, FLNA, NAP1L1, AP2B1, GGT1, NUP155, PSMC6, RPL18A, ANKFY1, ANKIB1, AP3M1, PSMB2, HFE, FERMT1, LLGL2, PPIA, SRSF3, KNTC1, KIFBP, CFL2, DYNC1LI2, RASA2, AP3S1, PDCD4, IGSF8, TWF1, ARHGDIA, RPS6KA1, NPEPL1, AP3S2, SPRYD7, FTH1, LANCL2, HIP1R, AP1AR, PRSS21, CDC16, WDFY1, RRAS2, ANXA2, BIN1, SERBP1, RPL29, SEC24B, RALA, GOLIM4, KIAA2013, EPM2A, CINP, GPS1, ATP1B3, DNAJB6, RAB8B, EPB41, LRRC57, MAP4K4, BLOC1S2, VPS4A, POLR2E, PLA2G4A, CDCA3, CUL1, EIF3C, AGO2, CCT7, DNAJB1, DNM2, CASK, RHOF, DDR1, RPL18, RPS27L, PSMB5, RBMX, ANAPC4, ROCK2, GNG12, SLC39A14, GRWD1, LARS1, RFC4, RSPRY1, PLEKHF1, FAM234B, RPL22, AP2A1, EIF2S3, PACS1, ANXA6, OSBPL10, TNPO1, ACLY, ACSL4, LAMA1, MICA, HSPA4, MINK1, ZW10, TCP1, NPEPPS, LAPTM4A, GLMP, F8A1, NAMPT, MAP4, ECEL1, SLC27A2, GALNT2, NCOA4, FLOT1, STRAP, EHD4, CD9, CELSR1, CYRIB, VPS13C, RAD23B, RPS11, PSMA7, ATP2B4, PLCB3, AGFG1, ADRM1, NAXE, ARHGAP1, DDB1, RPL19, STK26, KARS1, DUSP23, PIP4K2C, SLC5A6, RPL23A, ARPC4, AMPD2, NHERF1, PSMC2, SRC, GNS, NAA16, SCAMP2, SLC29A1, PARP4, NAGPA, EPS15, TMEM87A, PTPRA, DYNC1H1, RDH14, AP4B1, YWHAG, UBQLN2, GRN, MELTF, GEMIN5, TNFSF9, RPL27, AHCYL1, RACK1, RPL28, LANCL1, SERINC1, PRKD3, GNAS, DDAH2, RAB13, LGTN, RAP2C, ACTR3, ASS1, LIMA1, HSPA5, LDHB, TPT1, PGK1, TUBB, SLC1A5, IGSF3, CBR1, F11R, ITSN2, VTI1B, CAP1, CXCR4, KRIT1, RPL10A, KLHL12, PHLDA2, AP2M1, COPS2, CTSB, TRAPPC5, NOTCH2, CPD, PPIB, YBX3, UBE3C, SEC22B, RPL21, TGOLN2, ANP32A, UBE3A, TRDN, EIF2AK2, SNX27, PTPRJ, ARAF, PPT1, SLC30A1, AP1G2, FKBP3, AKAP13, RAN, HIP1, PSMC3, CRK, ANP32B, STAT3, RPS5, EIF3D, TTI1, RPS28, BST2, SETD3, RPL26, EIF3J, DOCK1, MARK2, ANXA3, PAFAH1B1, NUDC, NEK9, SPG21, PPP6C, CWF19L1, ZC3HAV1, NMT1, LRBA, FARSA, RTN4, SNX6, HSPH1, KLC4, JTB, FURIN, RPL4, CDC27, RPL9, CPNE8, DNPEP, RAB6A, EIF2B4, ACP2, RABGAP1, EIF3K, ABCC1, FARP1, PSMA2, ELP3, IGF2BP1, MME, HSP90AB1, TRAPPC8, ARFIP1, SYNRG, RAB35, CSE1L, GNAI3, CLTCL1, SNU13, RPS23, WASF1, RPL7A, LNPEP, ATP11C, DDX5, POLR2A, DARS1, IQGAP1, RPL14, CCT4, CD46, TPRG1L, TELO2, HDLBP, FCHO2, PACSIN3, JUP, SPTBN1, LGALS3BP, PRKDC, CD63, VANGL1, PTPRS, VAT1, EIF3H, ARPC2, TPCN1, SLC19A1, SLC39A10, COASY, FAM234A, TKT, ADAM9, VTA1, MPP7, TALDO1, GOLPH3, CAB39, EIF4G1, RPL8, SCYL2, LMO7, NFKB2, MYO10, FLOT2, ATP11A, ACADVL, MYO1C, TSPAN31, TFPI, TNFRSF10A, OXSR1, PRSS8, RAB20, TGFBR3, STXBP3, PFKP, HPS6, MYO5A, RPL10, MTHFD1, MATCAP2, GALNT7, FOLR1, TRAPPC11, NQO2, RUVBL1, PTTG1IP, RPL36AL, CTTN, GNA13, MET, SH3PXD2B, CLTC, RPS26, PFKM, TSN, SEC13, CTNNB1, PPP5C, SLC12A2, CDH10, PLXNB2, MTREX, CALM1, ITGA2, GNPNAT1, MARCKS, MDH1, TM9SF4, CCNY, SLC12A4, NCAPD2, SCRIB, VPS37B, GTF2B, PRCP, CFL1, CHMP4B, RPL38, RAB21, CDK2, PTMA, BZW2, WDR77, MYO1E, STX4, SKP1, EPB41L5, UBR4, RPS29, PARK7, OSBPL9, AAK1, RHOB, EIF5A, FAM91A1, CNN2, MADD, TOM1L1, RPS3A, RPS7, AHNAK, ATP1B1, C3orf52, CSNK2A1, NPR3, SYAP1, S100A11, TRAPPC12, SLC16A1, NPR1, GART, RPN1, PSMA3, DDR2, HTT, NEDD1, SEC23B, HINT3, SLC4A7, TRAPPC6B, PSMA4, EHBP1L1, CLIC1, NAP1L4, ATP2A2, AP4M1, HNRNPC, PSMB1, CSNK2B, ASAH1, PRDX4, RPL15, TM9SF3, NUCLEOLIN, CLU, AGL, SEC24D, KIF13A, LYPD3, PEG10, RRAS, RARS1, RPS13, TMEM179B, YES1, RAB18, HSPA4L, PIP4K2A, DDAH1, RPTOR, YTHDF2, AP1M1, SLC1A3, RPL24, RAB23, RPL32, SLC2A3, PDE8A, GOLGA7, GAA, ADAM17, EIF1, DDX6, ITGA1, SEC23IP, BAG2, USP14, ANAPC5, RABEP1, NHERF2, CYSTM1, PLAUR, MMP15, ADGRG6, HSPA9, RPSA, ATXN10, PDCD10, GNE

Column: mmc2.xlsx-Averages_MASTER-Gene_Names
Caption: both with and without rapamycin, and the relative abundance of each protein was quantified (**Table S1**)  Document S2. Table S1
Genes (1542): XRCC5, BASP1, PPP1R3D, AIMP1, USP24, MBLAC2, RPS5, AFG2B, SYNCRIP, PSMC4, SEC22B, ARHGDIA, AP1S3, RHOA, TRDN, TBC1D2, UGDH, PLCB3, DOCK5, STK10, DHX9, DLG1, ATP6V1A, PDIA3, HIP1R, EIF3E, JAK1, LAMA1, USP7, C5orf15, SHC1, CD151, COPS8, PTP4A2, FTH1, SLC2A1, LMO7, CALR, RAB3GAP2, RPS27L, KARS1, TPI1, SLC39A14, ITSN2, SDC2, RPS3, BPNT2, OSBPL10, STX11, AGTRAP, PIKFYVE, CDC42BPA, RPL13A, TSLIG3B, PHLDA2, TRIP13, CCT6A, RPL23A, TNS3, MYL6, NEK9, TNFRSF10A, DARS1, EIF2B5, RARS1, NECTIN2, JUP, ENO1, SCRIB, RPL32, SLC16A1, RPL18A, SEC24B, DAG1, STX12, ATP1B3, DIP2B, EPHB4, PPIA, PPP1R37, SNX9, PPP6R1, HSPA14, TXNL1, TOLLIP, SLCO4A1, COPA, PLIN3, EGFR, GPRIN1, ANXA7, MLST8, ABCC1, UBL4A, MPP1, PLA2G4A, CTSD, USP9X, ASS1, PPP1CB, PACC1, PSAP, DDAH2, SEC23A, EHD1, HOMER3, ATP6V1C1, PIP4K2C, PODXL, PIK3C3, ATP6V1H, RHOF, RAB1A, HIP1, EPB41L5, MPZL1, INPP5A, YWHAE, BSG, TM9SF4, FARSB, NMD3, RCN1, ATP11A, RAB43, TRMT1L, EIF3L, EZR, SNX5, COPS6, RFC3, SRP9, PTPN9, NAA10, PPFIBP1, FAM91A1, ARL8B, HPCAL1, PLSCR3, PRKAG1, VTI1A, PPP1R13L, PPP1R3C, PSMD7, JTB, SNX17, ITGB1, PRPSAP2, GNB2, RAB14, CAVIN1, YIF1B, ADGRG6, TGFBR3, RBMX, METTL13, RPL15, RPL24, RPL36, PITHD1, OASL, NRAS, CAV1, PLXNB2, RAB23, MCM3, SYAP1, COPS4, PHKB, NANS, IGF2BP3, SPECC1, LRRC8D, RUVBL2, CXADR, HSPA4, HSPH1, ARRB2, RPLP0, NCKAP1, KIF13B, VPS13C, IGSF3, EXOC2, CCNB1, LRRC8A, EIF4A1, PPFIA1, ZW10, SPRYD7, AP1M1, ITGB5, LASP1, CTF1, WASF2, RAB27B, RPL38, RPL5, C17orf75, RPS12, COPS3, DNAJC9, SLC16A3, CAPZA1, PSMD3, MAP4, PNO1, SEC23B, LEPROTL1, PACS1, CDC37, RPS25, PTGFRN, NCOA4, PLLP, ARMC8, PLAUR, EFTUD2, H2AX, RAP2B, CLTA, ACTA1, ACP2, EPB41L2, TPT1, FOLR1, PRSS21, ABI1, ZC3HAV1, EIF3C, ARFRP1, DNPEP, PGRMC2, FLNA, ADAM9, PLEKHF1, ROCK1, ARPC5L, SERBP1, CNP, EWSR1, B4GALT1, TMEM33, FLOT1, MADD, CSNK1A1, NCAPG, SEC31A, DNAJB6, TELO2, UNC45A, XPO1, RAB11B, ENG, PSMD11, OTUD6B, TRAPPC12, PSMC2, DPYSL2, SDCBP, CCT7, PSMD5, RPAP3, NAPG, PSME4, CAP1, SH3GLB1, PI4KA, CTTN, GFPT1, CPNE1, CAPG, YBX3, NTPCR, DSP, COPZ1, TPM3, ACTR3, TPP2, ANXA6, RPL10A, TKT, CNN2, RPL6, LAMTOR4, TCEA1, NPTN, RHEB, CSE1L, BTN2A1, HS2ST1, HGS, RAB5C, GALNT7, RABAC1, STK26, RTCA, NUP155, ATL2, FARSA, EIF4G2, RAB18, TRIM28, GOLGA7, RALY, BTN3A2, HNRNPR, GYS1, RAB3GAP1, UBE3A, HEATR3, MAT2A, USP43, RALB, ESYT2, TRAPPC10, COPB1, TXNRD1, SQSTM1, WASF1, HNRNPC, SMN1, RAB7A, NOB1, GMPS, CPD, SRC, ARFIP2, SLC4A7, AAAS, SNX3, AIDA, GLG1, RRAS2, TUBB, CNNM3, PLPP2, ARPC2, SEC13, RHOG, EPHA2, ABCG2, HSPA4L, PFN1, EPS15L1, PDAP1, TUBA1C, PPP2R1B, DDR2, SNX6, STX8, LTN1, ABRAXAS2, AP3M1, PEBP1, SRPK1, FIG4, EIF1AX, DOCK7, LRRC40, ADAM15, MATR3, PPP2R2A, CD320, KPNA1, KLC2, RPS18, MINK1, NCS1, POLE3, AP4M1, MATCAP2, MYO1E, VIPAS39, PRRC1, CDC42BPB, MAP4K4, CRK, NMT1, EIF2B4, PRKCI, RPS2, PTPRF, SYNGR3, RPL34, SH3GLB2, PAFAH1B1, DUSP23, ERBIN, ATXN10, NME1-NME2, NPR3, TNPO1, HSP90AA1, SLC38A2, SPTBN1, CALM1, DOCK10, TECPR1, RASA2, FH, UPF1, RPS15A, FNBP1, AGO2, SNX2, EXOC7, SH3PXD2B, ARRDC1, HSP90AB1, RANBP10, GAPVD1, SF3B3, RICTOR, NQO2, ARHGAP1, CIB1, YBX1, CYSTM1, SCFD1, RPN1, GOLIM4, MYL12B, EPB41L1, TYMS, AP2A1, SNAPIN, PSMA4, AP4B1, PRMT1, RUVBL1, CCT4, FAM3C, GBA1, AAK1, SNX27, RPS24, NAA50, NUDT5, GPR107, PACSIN3, SNRNP200, PDCD6, BIN1, TPD52L1, STBD1, TRAPPC1, SRGAP2, PA2G4, TRAPPC9, RPS4X, ALPI, RPL3, PICALM, RAP1B, PIK3C2A, PIH1D1, PFKP, GNG12, ERP29, P4HB, TOM1L1, RDH14, GNAQ, PFKM, CCDC124, TSNAX, SLC44A2, SCARB1, UBE2M, WDR77, RPS28, TCP1, SH3BP4, CYFIP1, EPM2A, PRPSAP1, MAEA, PLCL2, NECAP2, NAP1L4, RAB20, GID8, GALNT2, ARCN1, MSLN, PACSIN2, PPP3CA, NFKB2, CADM1, PRMT5, TRAPPC8, ATP6V1B2, CD59, FIBP, NPEPPS, PHETA2, PRKAB2, SLC26A2, ITGA1, GNAI1, DOCK1, SERINC3, PALM, VPS26B, ACACA, SH3GL2, PSMD14, ATP11C, SHOC2, COPS5, BLOC1S5, RAB1B, ANXA11, UBA1, GBF1, EIF2B2, COPB2, PTPRS, RABGAP1, CEMIP2, ABCC5, SMAD2, SOWAHC, MME, CASK, IARS1, STON2, AP3B1, RPL7A, ITSN1, AP1B1, DNAJC13, RAB8B, HTT, SNAP29, CAD, ATP2C1, RAB32, SLC43A3, TNFAIP8, TAOK1, REPS1, SHMT1, DNM1L, FRYL, PAAF1, EFR3A, PHKG2, FKBP4, GGT1, NPC2, MCM5, MON2, LOC102724197, PSMC6, PIP4K2A, GNPNAT1, ACSL4, VPS45, PLP2, EIF2S3, SERPINH1, PPP6C, RPS29, KIF5B, STAT3, CXCR4, TPD52, LMAN1, RRM1, PLXNB1, SEC23IP, ARL8A, AIP, TSPAN14, IPO5, PON2, PCDH17, TBC1D5, SEC24D, SLC1A4, KIRREL1, SEPTIN7, RPTOR, PTP4A1, OLA1, BORCS6, DMXL1, RPL28, EIF3G, COPG1, CTNNA1, VASN, RECK, FAS, BUB3, CDK2, SCAMP2, CCT5, FAM120A, KLHL12, IPO8, RPS21, ANKFY1, MCTS1, HSPA1A, STXBP1, ZZEF1, EIF5A, PSMC1, DPCD, MAP2K2, PTPN11, GNL1, STX6, DNM2, NEDD1, PGM1, RPL27, RAB5A, SLC27A2, CSPG4, MMS19, EIF2B1, POLR2E, ROBO1, OSBPL9, SPG21, ALDH16A1, ARHGEF2, VPS26A, VDAC2, S100A11, CLCN3, ITFG1, ILK, RACK1, MTREX, TFRC, PIP4K2B, PSMB4, SKP1, RPS26, COPG2, PVR, HPD, EPN1, CFL1, SNAP25, DIAPH1, IGSF8, SNX30, CAPZB, STX7, HNRNPM, ANAPC4, ECPAS, RPS11, ETF1, SNU13, YTHDF2, MAP7, CLTC, INF2, RPS7, LDHA, SNTB2, RBBP7, DGKA, BAG2, ARF1, CFL2, METAP2, PRNP, LGTN, TUBG1, LARS1, PCDH7, AIFM2, PRPS1, SEC16A, DYNC1LI2, DDX6, NF2, LDLR, PSMB3, SLC12A4, RSU1, ATG9A, ANKIB1, BTF3L4, GPRC5A, XRCC6, DNAJB1, CDC16, VCL, MAPK1, RANBP1, MC1R, ARPC1B, F8A1, PSME2, MVB12A, SLC7A1, RPL36A, PIEZO1, EIF2S2, EPRS1, RPS6KA1, DNAJC2, NACA, PPA1, RPL30, IFITM3, ICAM1, PLXNA2, EIF3D, ANAPC2, RPS23, AHCYL1, SNRPD3, RANBP9, CANX, STX4, VANGL1, SNX4, CIAO1, ARF6, CD109, PTMA, PHKA1, LTV1, ANXA1, RPS14, CDC23, ALDOA, BZW1, BMP2K, SLC30A1, QSOX2, UCHL5, PSMA6, MYOF, EXOSC1, MARCKS, LLGL1, NAA25, ARF4, DMD, ABCF1, PHKA2, CTDSP1, VAT1, DSC2, DDX1, SLC2A3, COPS2, RPA1, NECAP1, SYNJ1, TEPSIN, TRIM27, SNF8, SLC19A1, COPS7A, VAV2, ITGA6, NAPA, CELSR2, TMEM237, EEF1D, SLC12A2, ZYX, TLN1, EIF2S1, DAGLB, EIF1AY, TBC1D23, GRWD1, VAMP3, ANP32A, TFCP2, DDB1, TRAPPC11, F11R, ABCB1, AHCY, VPS28, TGOLN2, INSR, RBX1, CUL4A, SNAP23, ARAF, SLC35F2, BTF3, RPL8, NT5E, PLD1, SLC38A1, G6PD, ACAP2, PSMC3, CWF19L1, SERINC1, GNAS, RAP2C, VCP, KPNA2, FCHO2, YWHAH, AHNAK, HSPA5, DCTN2, TNRC6A, DTNBP1, PSEN1, CNOT12, GLT8D1, HEATR5B, MTMR6, DDX5, YWHAZ, ANXA5, SLC39A1, BZW2, UBQLN2, ATP6V0D1, RTN3, ITGA3, ATP13A3, NAA16, PSMD4, ATP2B1, RPSA, PRKCD, POLR2A, BROX, NCAPD2, RPL18, PSME3, PPP2R1A, PSMD8, MAN2A1, ERGIC1, VPS4A, LRBA, CELSR1, AP2M1, CAPZA2, RNH1, RAD23B, VASP, KNTC1, PPP2CB, ELP3, TSN, RPS8, ABHD17B, HMGB3, GIPC1, CPNE8, FLYWCH2, VAMP2, CSNK2A1, TPD52L2, CNPY2, STX3, STMN1, BAG5, RRAS, EIF4A3, SMC2, CC2D1A, LGALS3BP, PCBP1, BAIAP2, BAIAP2L1, SPNS1, NUMB, GNA11, TM9SF3, RPL12, ESYT1, EIF4B, PRDX6, FNBP1L, TMEM50A, GTSE1, RAB4B, RPS19, MID1, SPAG9, TOM1L2, VAMP8, RPL17, NUCLEOLIN, GART, CD55, HSPA2, SEC24C, ANXA2, RAB29, MYO10, MTSS2, ALPL, DAB2, CDC42, FAM234A, TPCN1, PKN2, AIMP2, PSMA1, RPS10, ZDHHC5, SCYL2, CAV2, TPBG, SLC1A5, USP16, SNAP47, ST13, UBE2D3, PHLDA3, ANXA3, EIF3A, RPL35A, EIF3M, ROR2, PTPRJ, STXBP2, TSR1, GSK3B, TRAPPC3, TLN2, PSMB2, C2CD5, PRKD3, EIF3J, PPAT, MTHFD1, ECEL1, POLR2B, ULBP2, CHMP5, TTI1, RPL23, ROCK2, RUFY1, PDHB, UBR4, EEF1A1, EIF4G1, BLOC1S1, RPL19, KCMF1, IL1RAP, RHOB, TTYH3, ANAPC7, DERA, DBN1, SLC35A2, PTTG1IP, SRGAP1, PDE8A, FKBP1A, NF1, RPL29, FHL2, PTGES3, SDC4, DNAJA2, ELP1, ABL2, NCSTN, HSPA9, WWP2, LARP7, GPS1, FMNL1, CD9, MET, ABCC4, CDH10, AFG2A, GOSR1, GCN1, RPS3A, PDCD6IP, SLC12A6, DDAH1, RAB35, RSPRY1, DNAAF5, ATP6V1G1, GNG5, VDAC1, LAPTM4A, PHACTR4, RAB8A, MICA, ANO6, ADAM10, PUM1, TXNIP, PPP2CA, GEMIN4, ANXA4, LRRC1, GTF2B, CTPS1, TRAPPC4, LAMP2, PRDX4, TMEM179B, RAB10, TMEM165, IVNS1ABP, VTA1, PDCD10, SYPL1, PROCR, MCAM, CDC42EP4, RAB2A, WDR1, ADAM17, NUDC, EHBP1L1, LYN, RTCB, DNAJA1, PSMC5, FRMD8, SFN, CINP, ABCC2, NEDD4, ACSL3, RDX, ST3GAL4, ATP6V1E1, RPS6, PSMD13, CSRP1, LMBRD1, PSME1, ARHGEF10, IL6ST, WDR44, PABPC4, LGALS1, TRAPPC6B, VCPIP1, TAOK3, FARP1, LRRC47, NSF, PSMD1, HSPB1, AP1G1, CD46, PGK1, GNPDA1, PCNA, ACTN4, HINT3, ANP32B, RIOK1, SLC7A5, MTMR9, CPNE2, USP14, YWHAQ, FER, CD70, CTNNB1, AXL, RPL26, RRM2, TTI2, RALA, ELMO2, RAB4A, ARHGAP17, RPL7, PARP4, LYPLA1, KPNB1, DSTN, PPP1CA, CCT3, TFPI, RAB31, MARCKSL1, LSR, CCNY, IGF2BP1, RPS15, VAC14, SETD3, PPT1, C8orf33, IPO9, COASY, BLTP3A, EXOC1, METAP1, CDC50A, AP2S1, DRG1, ATP6V0A1, CHMP6, TUBB4B, RUSC2, AP1S2, EIF3H, TALDO1, GOT1, COPE, ACTB, ABCE1, PLSCR1, RHOC, ARF5, PRDX1, PARK7, AKAP13, CD63, H2BC15, HEXA, VAPB, PSMD2, GNAI3, STOM, STAM, NAA30, RPL27A, MARK2, TMEM9B, ADGRG2, AP1S1, KLC4, MYO1C, RPS20, PSMB6, IPO7, ADSL, AGL, ITGAV, CD276, ACADVL, SRP14, MSN, MIF, STK24, DYNLL1, SRSF3, NARS1, MARK3, DDX20, DENR, CRIP2, GDAP2, CDCA3, ARHGEF1, FYN, ACTN1, EXOC4, SUB1, TRAPPC13, AP4E1, BAG3, NEMF, SCAMP3, PRKDC, ACLY, AP3D1, ACTG1, OSBPL11, RAB5B, CA1, PDCD4, VPS37B, IGF1R, PSMA3, IGF2R, LIMS1, POLR1C, EHD4, LAMTOR1, OXSR1, NPR1, STIP1, ARPC5, PSMD12, TPRG1L, LARP1, RAN, GLRX3, BORCS5, RPL10, PIP5K1A, NSUN2, VPS35, BCAM, LAMP1, TNFSF9, GNAI2, UBE2NL, TBC1D10B, HDLBP, RPS9, GNA13, TRAPPC5, PPP1CC, SLC29A2, FSCN1, OSBP, CCT2, CLIC4, PDE3A, WDFY1, DDX3X, SLC5A6, CD44, ARPC4, ATL3, EIF6, VAMP7, PI4K2A, CD99L2, CCT8, PIP4P1, STRAP, EIF3B, M6PR, TRIM25, CSNK2B, PLCD3, ATP2A2, SERPINB1, RIOK2, KRAS, PPIB, STXBP3, ATP1B1, EHD2, CDC42EP1, SDC1, MYH9, UBXN6, HMGB2, RP2, SPART, RTRAF, CKAP5, PPP5C, CLIC1, RAB11FIP5, PSMB1, TMEM109, KEAP1, LYPD3, TMEM192, SLC3A2, BST2, HMGB1, B2M, ANKRD27, GNE, TUBA4A, IQGAP1, UBE3C, EIF3I, LLGL2, EXOC8, RTN4, PLS3, MAPRE1, BYSL, NOTCH2, NUMBL, SLC44A1, SNRPD2, RPLP2, YWHAG, LANCL2, PSMD6, RAP1A, PSMA2, LGALS3, RAB12, CDC27, GFPT2, LEPROT, RFC2, KRIT1, FLNB, RPL11, RPS27A, PRSS8, NAXE, GLMP, MMP15, KLC1, TRIP6, SCAMP1, CTSB, EXOC5, MRC2, HSPA8, PSMB7, CARMIL1, ATP1A1, CAB39, CSNK1G3, SMAD1, RAPH1, MYO5A, DCBLD2, MOV10, NQO1, TAGLN2, PTPRA, TNPO3, WNK1, SWAP70, RAB13, VPS29, WASHC5, BACE2, RPL22, RAB30, LIN7C, CORO1C, AP2A2, IFNGR1, IRS2, AP3S2, PLXNA1, SMC4, RPS16, TMEM106B, RPLP1, REEP6, EEF1G, UBQLN1, GNB1, NPC1, NAMPT, GTPBP1, DCAF7, GAK, NIBAN1, GPI, IFRD2, EPS15, PEG10, ATP2B4, CYRIB, L1CAM, NEDD4L, MELTF, RASA3, RAB34, TSG101, PCYT1A, FMNL2, RAB21, RPL21, LANCL1, DYNC1H1, KPNA6, TM4SF1, RTN4RL2, FASN, DNAJC6, CPNE3, EVA1B, RPL9, EEF1B2, PSMA7, ITGA2, SURF4, NAP1L1, TARS1, SH3GL1, PGAM1, IDH1, ALDOC, TRIP10, PIK3R4, ADRM1, ADCY9, KIFBP, FERMT1, GEMIN5, ABI2, DNAJC21, RPS17, LDHB, RAB6A, RAC1, PKP3, CLTCL1, SPTAN1, ITCH, PSMB5, CD81, PARVA, RAB2B, RPL13, ANAPC5, ARPC3, ITGA5, TBC1D4, PYGL, MTOR, SLC31A1, BLOC1S3, EPB41, UGP2, RPL4, SBDS, DDR1, NME1, SLC39A10, SYNGR2, RAB9A, CUL1, PHGDH, EDIL3, PRDX2, AP3S1, APP, EML4, FBXO2, NHS, TWF1, YWHAB, RPL36AL, ABCF2, MYO1B, DSG2, RPL37A, MDH1, SCAMP4, GRTP1, PRKAR1A, OSBPL8, PIK3C2B, DLG5, NHERF2, RFC4, MPP7, CHMP4B, YES1, NPEPL1, STK38, STUB1, HSP90B1, PFKL, LRRC57, CD99, CLINT1, PSMG1, HLA-A, RPL14, IMPDH2, HSPD1, ARFGAP1, TM9SF2, SLC1A3, EIF1, FEN1, WDR26, EPN2, CLTB, GRK5, GDI2, LIMA1, PSMA5, EEF2, NOSIP, TMEM87A, EIF3K, ACTR2, RUSC1, HLA-B, AARS1, AP2B1, NAA15, RPS13, HPS6, EIF2AK2, TNFAIP2, SLC29A1, BLOC1S4, GOLPH3, DOCK9, FERMT2, C3orf52, CLDN1, VARS1, GNB4, ERBB2, PYGB, DNASE1L1, AP1G2, MFSD1, BLOC1S2, ARFIP1, NHERF1, ARFGEF1, HTATIP2, SCARB2, EIF2A, VPS33B, REEP5, PDIA6, AMPD2, GRB2, CBR1, CLU, FKBP3, PRKAA1, GPC1, FLOT2, DYNC1I2, FAU, SLK, USP15, CHLSN, MEAK7, PRPF8, IMPDH1, CSNK2A2, GNAO1, ANAPC1
